Paper: PMC5556226
Gene lists read by software from the paper's tables and supplementary files (Rummagene). Names were converted to human gene symbols, whatever the organism studied; row order is not kept.

Column: medi-96-e7743-s003.xlsx-Up-Unnamed_0
Caption: Supplemental Digital Content
Genes (111): HPGD TREH ALPK2 OXT FREM2 TP53I3 SRD5A2 DMTN DTNA SPP1 AKR1B10 LYZ GINS2 NPBWR1 CDHR2 CAMK1D ZIC1 HYDIN LGALS4 THSD7A COL1A1 CENPU SNAP25 CFTR MFAP4 IDO2 SCD IGH FASN TMEM45B FADS1 MEP1B RPS6KA1 HLA-DQA1 GDPD4 ACSL4 SGCB AKR1C2 THY1 MMP9 DTL TMEM154 RASEF ACSM2A STMN2 MACROH2A2 GALNT18 FABP4 PRKAA2 ANKS1B THRSP FMO1 TRHDE NPNT HMGCS1 SEC14L3 VAMP1 CYP4F22 NEBL RAPGEFL1 SMPD3 IP6K3 MCTP2 GPNMB PDE11A AQP1 INHBE FAT1 IL32 ADAMTSL2 CACNA1H PEG10 GOLM1 SULF2 AEBP1 TYMS COL1A2 CYP7A1 GRID1 ENO3 ACE2 SCUBE1 CA12 MOXD1 ITGBL1 FNDC5 HBB MAMDC4 GABRE PLIN1 FADS2 GINS1 SULT1C2 ANXA13 CXCL9 MCM6 ME1 UGT2A3 PRKCE PPIF PLAAT2 LRRC31 EPHA3 ISM1 NCAM2 GRIA3 SQLE MCM5 LAMA3 MCM2 LPL

Column: medi-96-e7743-s003.xlsx-Down-Unnamed_0
Caption: Supplemental Digital Content
Genes (47): DNAJC12 COX7B FGL1 ACKR2 GPR88 SHBG ANGPTL4 CHAC1 NR0B2 HPRT1 CYP2C19 ADTRP CFHR4 CADM2 HSD17B11 HAL NNMT IL1RN IGF1 SOCS2 P4HA1 SLC25A25 CA14 SDS SLITRK3 PPM1K TSPAN13 CSRNP1 ALDH6A1 IGFBP2 VIL1 NAMPT STEAP1 PROZ APOF SLC51A SLC16A1 SAA1 AMDHD1 CDH23 RNF152 SLC16A7 ABCB11 GSTM3 CPN1 PCDH20 IGFBP1

Column: medi-96-e7743-s001.xlsx-Upregulated_DEGs-ID
Caption: Supplemental Digital Content
Genes (99): LUM UBD DPT OGN FREM2 JAG1 CLDN10 RCAN2 TAGLN GEM CCL20 CTHRC1 GINS1 ALKAL2 ELOVL7 C7 CRYAB FNDC1 FBLN5 PTGDS BICC1 CCL19 FXYD2 COL3A1 FABP4 CXCL10 FMO1 FABP5 ITGBL1 SLC44A3 COL15A1 SSPN HSPA2 THBS2 CHI3L1 FBN1 FAM169A CH25H CXCL9 TMEM200A GLIS3 PROM1 KCTD12 ROBO1 NEXN ERICH5 CCN2 CPE CD24 TCEAL9 FAT1 SRPX ZMAT3 CXCL6 GABRB3 GPX7 CXCL8 C12orf75 CTSK GJA1 SLC12A2 RASSF3 VCAN FZD7 CCDC146 STMN2 CA3 GPX8 ENPP2 ENPP5 SOX9 COL1A1 COL1A2 NTS AQP1 COL4A1 IL32 LOXL1 HMCN1 AKR1B10 LPL UBE2Q2 EPCAM SELENOM MGP EFEMP1 PWWP3B SMOC2 COL6A3 SPP1 FKBP1B PLCXD3 CRIM1 FAM3B CHST9 PODXL DCDC2 BEX2 CHST4

Column: medi-96-e7743-s001.xlsx-Downregulated_DEGs-ID
Caption: Supplemental Digital Content
Genes (23): CNDP1 FITM1 DHRS2 MROH2A PCOLCE2 THOP1 ACSM3 GNMT EIF1AY OAT KCNN2 CYP2C19 SIGIRR LYVE1 CETP RPS4Y1 MT1F PKD2 DEFA1B MT1M CYP1A2 CUX2 FAM151A
